Paper: PMC4941929
Source: Rummagene, which extracts columns of genes from supplementary tables. Genes are given as human symbols even where the study used another organism, and not in the table's order.

Column: emss-69099.nxml--Symbol
Caption: meta-analyzed publically available microarray data to identify differences in gene expression profiles of predicted miR-**2**  List of miR-206 target genes (shown in green in Fig. 3) that are downregulated in diabetic patient islets compared with nondiabetic control isletsDDX5HNRNPKYWHAZCAPRIN1HSPD1PAFAH1B1RAP1BTRA2BSERP1EIF1AXATP6V1B2PGRMC1ARCN1DHX15EIF4EATP6AP2CYB5BSRSF9CLCN3TWF1SEC63SLC25A36ATP6V1ACREBL2UBE4ASNX2FNDC3ATRIM2SNAP25HMGCRBET1PDCD4YES1KIF2AAKAP11ZNF148RCAN2TRAPPC3UNC50CD2APGCH1DNAJC6HSPE1STAG2SRSF3G3BP2SRISEC62NCOA1UBE2G1TNPO1CITED2BTAF1MAGI2RASA1PDCD10CALM1IL6STNRP1AZIN1ACAP2PICALMDDX3XHIVEP2FUBP1ZZZ3TSPYL4RSBN1NAMPTSMAP1POGKARFIP1MEX3CMAP4K3RNF38RNF138TMEM135SMEK2
Genes (78): ACAP2, AKAP11, ARCN1, ARFIP1, ATP6AP2, ATP6V1A, ATP6V1B2, AZIN1, BET1, BTAF1, CALM1, CAPRIN1, CD2AP, CITED2, CLCN3, CREBL2, CYB5B, DDX3X, DDX5, DHX15, DNAJC6, EIF1AX, EIF4E, FNDC3A, FUBP1, G3BP2, GCH1, HIVEP2, HMGCR, HNRNPK, HSPD1, HSPE1, IL6ST, KIF2A, MAGI2, MAP4K3, MEX3C, NAMPT, NCOA1, NRP1, PAFAH1B1, PDCD10, PDCD4, PGRMC1, PICALM, POGK, PPP4R3B, RAP1B, RASA1, RCAN2, RNF138, RNF38, RSBN1, SEC62, SEC63, SERP1, SLC25A36, SMAP1, SNAP25, SNX2, SRI, SRSF3, SRSF9, STAG2, TMEM135, TNPO1, TRA2B, TRAPPC3, TRIM2, TSPYL4, TWF1, UBE2G1, UBE4A, UNC50, YES1, YWHAZ, ZNF148, ZZZ3
